Paper: PMC8526358
Gene lists read by software from the paper's tables and supplementary files (Rummagene). Names were converted to human gene symbols, whatever the organism studied; row order is not kept.

Column: mmc8.docx-5-Time_to_onset_of_infection_D5; mmc6.docx-0-Time_to_onset_of_infection_D4
Genes (6): ACKR2, CENPX, ELAC1, MAB21L3, UBA7, USE1
